Paper: PMC9968202
Gene lists read by software from the paper's tables and supplementary files (Rummagene). Names were converted to human gene symbols, whatever the organism studied; row order is not kept.

Column: ijms-24-04175.nxml--Symbol
Caption: acid fuming 37% (ref: 1003171011), MPH CII (ref: 1433008), and the primers listed in **Table 1**  Primers employed for real-time PCR analysisHPRTSOX9COL2ACANCOLXRUNX2COL1ALPLGPNMBBGLAPSPP1BMP2PTHRDKK1AXIN2
Genes (11): ACAN ALPL AXIN2 BGLAP BMP2 DKK1 GPNMB HPRT1 RUNX2 SOX9 SPP1
